Source: Rummagene, which extracts columns of genes from supplementary tables. Genes are given as human symbols even where the study used another organism, and not in the table's order.

Genes (324): EHBP1, RTN4IP1, ICOS, GLRX, BID, ARMC6, ZFYVE9, TBC1D8, CFAP44, ABTB3, IRF7, ETFB, IRF9, UBE2U, FAM168A, AGAP1, UTP14A, STRA8, COL9A2, VDAC1, SMAP2, WDR43, RFC5, USP3, TCN2, COMMD4, MKI67, SRXN1, NOP14, LGALS3BP, LPIN2, ADAP1, S1PR2, EXOC6, LTBR, IL2RB, CD38, BTG2, GPATCH11, ARMCX4, SAMD5, PTPN18, SOCS2, AEBP1, ACTC1, RPL7A, SEC63, SMG1, CEP68, RSAD2, TSR2, SYNE2, FIRRM, PAICS, FAAP100, POU6F1, PPIP5K1, PLXNB2, GZMB, SORL1, GPR183, TSN, PLK2, VIM, OAS1, FRAT2, COBLL1, TLR9, RAMAC, MAP4K4, NKIRAS1, CA3, RAB20, SH2D1A, DDX49, TYK2, AP3M2, GBP1, NCF4, SDC4, EXO1, H2BC13, IMMP2L, OTUD7A, SIRPB1, NIBAN1, EVI2B, TFAP2B, NFATC1, TNIK, ATRN, TMEM86B, OSER1, GPR20, TPST1, GBX1, PLCG1, MUC4, MARCHF9, TNFRSF13B, RBM38, PROM1, CIAO1, CHRNG, CDKL2, TERF2, POLR2F, MCM7, ITGA6, STX1A, DRP2, DDHD1, MCOLN2, CHST15, DPEP2, JAK1, AMIGO2, GATA3, CD55, MYO7A, NAA10, ADAM19, FGD6, PKD2L2, PML, FARP1, GSTO1, TSPYL4, STAT2, UBR1, S1PR1, NPC2, STK3, TCF4, CAPN8, DNAJC6, ATP2C2, MID1IP1, PLSCR1, UHRF2, WDR26, SLC10A3, SLC15A3, PDE5A, ZNF367, NCAPG2, AGRP, RPS14, EXT1, RFX2, IFI27L2, SPATS2L, MPO, PSMD7, ISG20, JMJD8, NR1D1, ZC3H12A, PALS1, UBE2N, IL10, TRIML1, MRS2, TIMP2, ZNRF1, VCAN, TLR1, GPX4, WDR86, TSPAN2, SIRT3, SEMA4A, SLC25A51, CD19, ZNF329, AURKA, BNIP5, TOLLIP, CTSW, BTAF1, TMCO5A, ENC1, RPS17, DENND10, CRTC3, CCR9, PENK, MUC20, NHERF2, SKI, MAT2A, MEX3C, ADIPOR2, SYTL5, CCNA2, ICAM1, POLG2, GMFB, ARL10, C1orf159, SYNE1, TFPI, MICOS13, TMEM71, BIRC3, PYCARD, SGPP1, HOPX, ZFAT, NCAPD2, POU1F1, PHLDB1, TGFA, CCNI, RNF166, LRRN3, TSHZ1, TGM5, MARCHF10, IL2RA, SCN4A, TXNDC12, FBXO32, OAS2, VSTM1, EPAS1, SOCS1, METTL14, NDUFS3, CCL13, ASNSD1, SLC20A1, SLC16A9, EEIG1, GPC6, TAC4, BSPRY, DACT3, DPH5, GRINA, BPIFB6, ASL, PECR, PGAP6, PLPP1, PHLPP1, SETD4, FCGRT, AHCY, ZEB1, EHD3, CNN3, GPR160, C11orf16, CGA, EPHA4, TMEM131L, GART, IFIT1, CCR5, MZT2B, NANOG, MCM4, RELB, PHIP, ITGA1, MAGEA11, UPB1, SEMA4G, FRMD6, CFAP74, MYH6, LAMTOR3, ZNF280C, BDNF, GCNT1, RAP1GAP2, CFAP96, PRKD3, TUSC2, ELP3, TRDMT1, VEZT, H4C8, TRPM6, MSL3, PRICKLE3, GPR61, POP7, AK5, MCM5, REXO2, RPL11, HEBP1, SCN2B, E2F2, MLKL, SMDT1, TRAPPC8, IPO9, DNAJC15, SDC1, DCLRE1C, SLC4A7, TPM1, CD79A, ARHGDIB, ANAPC15, FADS1, TBL2, MS4A4A, LY6E, RTP4, PIP5K1A, INPP5F, RBM45, PHYKPL, AGR3, LRIG1, REXO4, MICU3, ATP6V0D1, ROBO3, CHRM4
Column: 41467_2021_22975_MOESM7_ESM.xlsx-4_Genesets_used-Unnamed_46
Caption: the core eTreg cell genes, including BATF, CCND2, CCR8, TNFRSF18, and VDR, (Supplementary Data **4**)  Supplementary Data 4

Genes (325): FCER2, RPS3, ATP13A5, C1orf216, UCN2, AFP, PHC3, NDFIP2, HSD17B11, ITGAE, FBXL3, KEAP1, SS18, TRPV6, SCAF4, MIF, KDM6B, KCNH4, GOLPH3L, DOCK1, CHIT1, SMAGP, BLVRB, USP48, MOV10, LGALS3, CD79B, SNX18, CHRD, IFIT5, WEE1, TOP2B, RER1, MLKL, SPAST, STARD5, BUB1B, TMEM41A, EFR3A, IL33R, LRMDA, NOXO1, WBP4, ENTPD6, EEIG1, ATP6V1G2, HAPLN3, CRIPTO, ADGRG1, HMGB3, SCAMP3, FBXW2, SNX33, FYB2, TMEM123, NUP35, PCED1A, CAPG, DNAJA4, GNAS, ATXN1, ANXA2R, PRSS16, CHRNA3, YY1, RNF130, PECAM1, ANXA1, CAMTA2, DGCR6, SPIC, ERP29, CFL2, MAPK3, PHF20, TANC1, FDFT1, IFNGR2, MARCHF6, CLIC1, FCMR, ARL5A, PTPRF, MED19, PXYLP1, NR4A2, PLEKHA1, CD3G, DTL, SNAPIN, GP6, PPM1L, PCDHA9, MICAL3, SCARF1, GUCY1A1, CCM2, ARL6IP5, KPNA3, UBE4B, DCAF12L1, SLC9A8, DUSP10, HEATR3, PPCS, UBE3A, IGSF9B, DOC2B, PLD4, PSMB8, ELOVL7, BRWD1, NR3C2, TRAF3, VSTM4, AFDN, TSPO2, IRF4, NUP58, POLR1A, ADRB2, RBM39, KREMEN1, RTN1, HSD17B7, RBM43, BCL2L1, ETFB, ZEB2, PARPBP, RSAD2, LRATD2, IRAK1BP1, USP39, STAT4, PLEC, PYCR3, ELK3, MAP4K1, METTL18, CBLIF, MXI1, ARHGAP19, DOP1A, SRXN1, ATP6V0D1, CA5B, TRIM16, PKN2, RIPK2, ZNF629, TMEM176A, SMIM3, BCL6, ARPC5L, DIP2B, SUV39H2, BLCAP, NAIF1, PRKAR2A, VAMP2, TRIM3, RNF26, MTHFD2L, NUDCD1, PRCD, ELP3, EXOSC1, NEDD9, APEH, MAN2B1, TRIM25, KCTD20, MPEG1, SPOCK3, PRG3, RGL2, LIMA1, LRRC8B, MYOC, GGACT, UBE2H, CD7, HENMT1, FKBP2, PLCB1, TSPOAP1, DYRK1A, FGFBP1, LMO7, TRUB2, PPL, SLC11A2, DELE1, CDCA8, STAT2, GRIPAP1, GLRA1, SNTB2, MYO1E, GXYLT2, PYGM, TUSC2, NGRN, VAMP3, PRKN, GPSM3, CTNNA1, NCOA1, ATG4B, TBATA, CD27, BEND4, DESI2, HBEGF, RAG2, SMG8, GLRX, NUDCD3, REXO5, FLOT1, CBARP, QTGAL, DUSP4, APMAP, ACTR8, RHOQ, FLVCR2, TFCP2L1, CDK4, KLK8, UBE2D1, RTL8B, GIMAP7, PAOX, TMEM184A, SMIM31, SH3BGRL3, TRIP6, IL2RB, ZFP91, FRYL, F8A1, GABRP, OAS2, IKZF4, ENTPD1, FOXO3, CHRNA6, NDUFA8, CDK5RAP1, KIF23, LYST, BTG2, CD177, GPR174, CCNB1, N4BP1, SLC52A3, EPSTI1, LEFTY2, CACNA1I, RTCA, EGF, GPX1, CDKN1A, FURIN, TRIM14, TEN1, GRWD1, NFKBIE, CLDN10, ATP6V0A1, NOD1, RPS6KA5, ZCCHC18, XRCC1, NGDN, SRSF5, BIRC3, TMEM200A, NLRC3, CCDC30, CAPN3, AOPEP, EARS2, SLC7A6, APC, TMEM184B, ORC4, GTSF1L, TAF5L, SYT5, CAVIN1, GDPD3, CRELD2, COL13A1, DHRS3, WDR4, GAR1, BTAF1, ZMYND11, STIL, RAB43, PGP, STAP2, SUPV3L1, FAM193B, ITGA6, CSRP1, FBXO30, FCGRT, OASL, AXL, GMPR2, MRPS24, FAH, ROM1, ERCC6L, IQSEC2, TCN2, C3, JDP2, TUBGCP3, TNNT1
Column: 41467_2021_22975_MOESM7_ESM.xlsx-4_Genesets_used-Unnamed_47
Caption: the core eTreg cell genes, including BATF, CCND2, CCR8, TNFRSF18, and VDR, (Supplementary Data **4**)  Supplementary Data 4

Genes (325): RPL22, TRIP12, BRCA2, RTP4, EXOG, CYTIP, PCBD2, SMAP2, HIGD1B, E2F2, UQCRQ, GSR, BMPR2, CD9, BCLAF3, EIF1, FANCD2, BARD1, JUN, NPTX1, SOCS3, FBH1, KLF7, APOBEC1, SCHIP1, BCL2L13, CCNB2, C10orf53, ARID5A, SNX5, PHLDA3, H3C2, TKTL2, MTMR6, UBE2F, HTR6, B3GAT2, GSTT2, CEP162, WDR36, CDC42EP5, HJURP, GINS2, HEXA, ZFTRAF1, CORO2A, RASGRP3, MCM3, ZDBF2, WAPL, TAF1A, DCAF1, MAP1B, SLC25A32, KRT36, HBEGF, IFIT1, ENO2, ATXN3L, CCR8, ISG15, NRBP2, CORT, GSAP, LYPD5, POLA2, TTC9C, FBXO16, GTF2E2, MUS81, ARSB, TAFA2, ASAP2, PRKAR1B, MX1, TBL2, PSMD8, DHX58, HSD17B4, PPA1, SERPINB5, RRP1, GLUL, GAPVD1, OAS1, CA8, TUBB4B, GCFC2, PRRT4, TRIM65, STX12, SMAD4, AFAP1L2, HOXD8, RNF139, ATP1B1, ITGA1, RXRA, TOMM6, GNAQ, PRKCZ, EIF4B, CDH18, SLC28A2, FES, TREX1, CCT7, FHL2, PLK3, ARB2A, SARAF, CARD16, MBLAC2, CD79B, FGF11, TREM1, POLE, KRTAP5-1, ATCAY, PTTG1, MYL4, SPDL1, MSRB2, EXOSC5, C2CD5, NFKB1, TUBA1A, PARP14, KLHL28, UBE2D2, OSBPL3, ACKR2, PLCB2, DPYSL2, RNF212B, TEP1, ZKSCAN3, SLC38A9, KNL1, FARS2, ERRFI1, IL17RB, RAP1GAP2, IRF2BPL, GGT1, PRR11, KCNE4, AP5B1, H3C10, GALNT10, CHFR, TLR1, BTNL9, FAM120B, TRAPPC6B, CARS1, CCNE2, VEGFB, TIMP2, POLR2H, ASB9, MYO1D, ERBIN, OSBPL7, IFI44L, PHLDA2, EPHA8, PPP1R21, ACYP1, CRPPA, GHDC, KBTBD11, ANKRD44, OGT, VIPR1, DLGAP5, MAP3K8, ESCO2, MCUR1, ELOVL6, RAB17, GNG11, MTFR1L, ABCC8, BAZ2B, LLGL1, MIEF1, SERPINH1, DUSP3, DAPP1, APOE, DTHD1, TTLL1, RPL28, TBC1D9B, NBR1, RASA2, PDZD4, VCPKMT, GRN, CACFD1, ME1, SYCE2, SLIT2, ERCC6L, ORMDL2, REEP5, NPR2, CACNA1E, SNAI3, UPK2, SLC45A4, COBL, LAG3, SARM1, CHST2, UBXN11, ILK, GPSM2, RPS6KB2, GDF7, TBATA, SMPD1, MED13, CASKIN1, BLCAP, CHRNB1, ADA, C2CD4B, AURKA, GINS1, BAG6, USP10, MPPED1, MAF, EXOC8, TAF5, YOD1, DZANK1, PHLPP1, PNISR, NELFCD, TULP2, UBA6, SQOR, C12orf75, NHS, TRIM21, CBLB, TUBB4A, PRKX, GBP5, SETDB2, MELK, KLHL18, NRROS, ZNF24, ARPP19, DHCR7, WLS, TTC28, PML, CD274, PHKB, ALDH1B1, CAPSL, NRIP1, ARL5B, ACP3, BDH1, ATP7A, NRG4, SOHLH1, UQCC1, JADE2, MAP1LC3A, GUCY1B1, NDUFA13, GCKR, ABTB2, PTPN5, TNFRSF1A, NOP10, NLRP1, H6PD, GBP7, GALC, CNR2, RBM39, GADD45B, NDC80, EIF2AK3, SMARCA1, CXCL10, UBE2U, BBS9, SH3PXD2A, PTBP2, SCARB1, FETUB, PDXK, ARL5A, KBTBD2, BMP8B, CDC45, STK32C, MINPP1, SFXN2, ATXN1L, ASB3, ERCC1, SH3RF3, GPX7, PPP1R3F, KRT35, WT1, IGSF8, COL5A1, ARHGAP11A, MORF4L1, USP28, STAMBPL1, IFI6, SAMD9, CTSH
Column: 41467_2021_22975_MOESM7_ESM.xlsx-4_Genesets_used-Unnamed_48
Caption: the core eTreg cell genes, including BATF, CCND2, CCR8, TNFRSF18, and VDR, (Supplementary Data **4**)  Supplementary Data 4

Genes (327): FEM1C, SFT2D2, THAP12, CCR7, CTNNBL1, SERPINE2, VCL, MRPL34, ALS2CL, YAE1, PRKAR2B, SREK1, TMEM184B, ERO1A, POGLUT2, PRDX3, MOB1A, KIAA0232, GDPD3, RING1, NARS2, PES1, GPR141, ATP5MC1, TIMM8B, E2F1, CDC42EP3, NLRC3, PTK2, NT5C3A, MAMLD1, ABCC10, SHISAL2A, MPP4, AVEN, RCBTB2, PIM3, DUSP14, LRRC57, TPMT, WWC1, CHML, CFB, CAND2, NAV2, ADGB, DYM, INTS14, CACNA1B, FBXO32, ADPRM, TTK, ITGB3, AKAP19, SLC12A5, CDK3, EPHB6, PYCARD, PACSIN1, LPAR2, BST2, VIPR2, PHETA2, MSMO1, RTCB, PDK1, SEC14L6, CCDC186, MMP24, CPD, LPP, TAP1, P2RY13, KLF13, CCND2, SPATA13, EIF1B, PNPO, GET1, HERC4, EHMT2, ZSCAN9, ZHX3, CTSO, ECSIT, CYRIB, ARSB, MGAT4B, DCAF5, TENM2, ACOT7, CCR8, CAPSL, GPAT3, STK10, VCPIP1, SASS6, BMPR2, ICOS, GZF1, SNX25, AQR, RAD54B, FOXN3, ANKRD6, VXN, RIT1, MOB1B, RMND5B, OSBPL3, ANXA2, NEIL3, CARD11, ANKRD26, NDRG2, MYOM3, TXNDC12, GPS2, CLN6, CGGBP1, SSH2, SEMA5B, LDAF1, EFCAB13, TIMM13, ZNF10, GABPB1, CAMK2G, TRIML1, ZBTB32, IRF9, GJA5, IL1RN, GPR183, MBOAT7, DAP, PTPRJ, TINF2, TUBB2A, MFSD12, CLK1, SIAE, IRF6, IFNGR1, RPS6KA3, PTHLH, GRK3, GIMAP4, ALDH1L2, PKHD1L1, IFNGR2, JMY, CHST7, TAGLN2, CDKN2C, GPR25, CMTR1, PPP1R13L, CDCA2, POR, OSER1, NUP37, SRP14, CDCA7L, NR0B2, COL9A2, KIAA1549L, PGCKA1, COL3A1, LGALS1, ARHGAP20, CPTP, SIK1, TNFRSF25, GTPBP8, NAAA, DDX60, CCL4, RAPGEF4, DNAAF2, TMEM263, E2F6, AP1S3, ARHGEF7, UBAC2, IRS2, IRF1, LIPC, C10orf53, GRHPR, CRELD1, GSE1, SYPL1, ODC1, CASP3, ID3, UBE2L6, CEP112, SCML4, HES3, AMER3, CD55, DMTF1, RPA3, CLN3, TIPRL, TIA1, GSTM3, CHMP4C, EID1, TENM1, STX17, NPDC1, RIOK3, GALNT3, TTC39C, NDUFA12, DDX39A, RANBP1, CADM2, HIP1, NPAS2, ANKRD1, C1orf21, POU4F3, GAB2, USP18, PRRC1, TPST1, MISFA, AHCYL2, RASA3, VSTM2B, PIP4P2, DBNDD2, TPX2, MRPS35, PCDHA12, ITK, RPAP3, CLDN11, RGS1, RBM8A, F12, C10orf88, DGKZ, ARF4, STX11, FEN1, CPM, LHFPL2, GPX1, MASTL, PLIN3, BCAT2, MIS18A, BLK, SLC17A9, CH25H, NCAM1, UBASH3B, PDCD7, UBA3, ADGRG5, PAIP2B, ANGPTL2, SLC20A1, EML5, CSF1, BUB1, GATA4, SLC30A5, ZBTB43, IRAK3, TRAK1, YARS2, GEMIN5, CRACDL, EIF2AK3, XPNPEP3, MOG, ARPIN, SDF4, HAGHL, WDR62, KIAA1191, PKDREJ, PAN3, BMF, NDUFB7, ARRB1, METTL13, CADPS, FLNB, PSME2, ZNF510, HRH4, BCL2L13, LAMP2, ISG20, C1QB, IL20RA, SPRED1, FKBP14, H2BC14, COX6B2, PHF21A, MREG, SLAMF7, KCNS2, BOLA1, IL27RA, IZUMO1R, IGF2BP3, ASNS, SYNGR2, GPSM2, FBXO15, RAB11A, METAP2, RALY, MARVELD1, RGR, SMAD3, IL13, IL4I1, ATP13A3
Column: 41467_2021_22975_MOESM7_ESM.xlsx-4_Genesets_used-Unnamed_49
Caption: the core eTreg cell genes, including BATF, CCND2, CCR8, TNFRSF18, and VDR, (Supplementary Data **4**)  Supplementary Data 4

Genes (330): LTB, CRY1, TMOD3, TTBK1, ID3, RBBP8, BACH2, HDDC2, CCL4, GIMAP8, ASB7, CERS3, CCL28, ACTR5, CDCA7L, IGDCC4, RNASE4, HDAC4, RFLNB, TRPM8, TMEM140, CCNF, ADORA2A, UNC119, DMXL2, TANK, COMMD7, SAMD7, BRCA1, SMCO3, KIAA1143, TPX2, ACADVL, U2AF1, DAXX, SQOR, MCOLN2, MFSD6, RGS2, ZNF282, BCL3, TRIM55, GPR83, LRRK1, ZNHIT2, INO80E, RNF125, GPR137B, CRTC3, P2RY8, FAM168A, ZNF239, ID2, CIT, SLC9A6, VAMP3, RHBDD2, B3GALT2, PDLIM3, FNDC8, AREG, UNKL, SUFU, ANXA9, UBXN2B, HDAC9, GYS2, CCDC134, POLR2L, NSFL1C, TPSAB1, FCAMR, C1QTNF7, AIF1, FCMR, EVC2, SARAF, SNAI1, TTC39B, ZNF480, THAP4, SPRY4, SLC1A2, PRKAR2B, NEDD4L, F2R, ARPC3, ITGAE, FAM170A, SMAD6, GAK, LYSMD2, BAHD1, KLF7, KPNA3, FAM78A, PER3, M6PR, AK4, COPS4, CAMSAP1, DCTN2, ATP13A2, ICOSLG, SNRPD2, CISH, DDX6, IL15, SAMD3, FOXK1, ITIH4, PLK5, SLC39A4, FHOD3, DLGAP5, ANKS4B, H2AZ1, NLRC5, EIF2B3, PTGR1, CPQ, VEGFB, OSR2, MCM10, ING4, TLR1, CLTA, NRP2, MIX23, DONSON, DEK, SAXO4, UBL3, ST6GALNAC6, PARP8, CALCRL, NHP2, LAMTOR4, GCHFR, MRPS18C, TNFAIP8, CYP7B1, ANXA5, PRMT2IP, RASSF3, WASHC3, NECAB3, ASB5, TTL, C1S, SCPEP1, DHDH, THAP7, NDFIP2, GABARAPL2, CCR3, DDX3Y, H2BC7, VASN, HS2ST1, ST6GAL1, TNFSF18, SECTM1, AFF4, NFATC1, NAV2, SART1, H2BC15, DCLRE1B, LOXL2, FUT8, EMP1, DMAC2L, PMAIP1, PDE3B, STXBP5, PROB1, NSD2, CCN2, FOXO1, CLPTM1L, GFPT2, GFOD1, ANAPC15, TBL1X, SEC14L2, TAP1, NIBAN1, GPCPD1, ARHGAP22, TPP2, ICAM1, NR2F6, PTCH1, MYOM1, ANKLE1, CCR6, FASTK, MCEE, SLC35B1, GOLPH3L, CHMP4B, CAPN10, MAN2B1, RUNX2, ZMYM2, POU5F1, PRKRA, ARL5A, PLK1, LGALS3BP, CDK11B, NDRG1, FNBP1, KLF12, PLAC8, NDRG4, PKIA, RALBP1, NANS, BIN1, CYFIP1, H1-0, MARCHF1, EIF2AK3, STMN1, FGL2, MPV17, HSP90B1, NACC2, HAND2, IRAK4, CFL2, MTMR1, TDRD10, NOVA2, RAMP3, PCBP4, CD40, GLG1, PAWR, TSKS, HMGN2, MAP2K1, SGMS1, TRIM5, UBE2N, NR1I3, OLA1, CDCA7, POLD3, PLPPR1, TRIM68, ITGA6, COIL, ACP5, GGT7, ZBTB5, BOLA3, SLC7A6, FBXO32, PAICS, NKG7, SLC67A2, DOLK, PTPN6, SYTL2, HPSE, POLD4, IDH1, LATS2, PTDSS1, MYCBPAP, GCA, C19orf44, IFI30, CRBN, IRF9, ACSS2, CABLES1, ACTR10, CD200R1L, ORC5, KDM3A, MS4A6A, REP15, DDX24, PARP1, AP3D1, CADM4, GINS1, NR4A3, ENO3, UBE2C, IFIH1, TMEM160, NFKBIA, PYCARD, LDLR, DENND6B, TMEM39A, ADCY1, DNM1L, H4C9, CHAF1B, MYO10, KIF13A, PPAN, SLC16A5, IFT20, VDR, SCD5, PIDD1, CARD6, INCENP, SYDE2, CEP70, EGLN3, CARHSP1, HIPK2, CCL7, TNFRSF1B, BPI, CASP8, PLA2G2A, OPTN, SCGN, RHOB, PRSS54, SRI
Column: 41467_2021_22975_MOESM7_ESM.xlsx-4_Genesets_used-Unnamed_50
Caption: the core eTreg cell genes, including BATF, CCND2, CCR8, TNFRSF18, and VDR, (Supplementary Data **4**)  Supplementary Data 4

Genes (327): WSB2, PLEKHB2, RPL9, CDK19, RERE, CORO1B, EIF4E3, APOBEC3H, PCNA, HYDIN, RIPOR2, LAP3, TREM1, ZBTB26, PFKP, TNFSF13B, ACOT7, SGPP1, PKHD1, BCAS2, FUT6, SGSH, CASP4, UROS, GRAMD4, APPL2, ADRB3, ANGPTL2, PLSCR1, DAAM1, SPAG9, WHR1, TNFSF8, FKBP15, TACC3, POU1F1, TNFRSF12A, HAUS4, CAPG, TMEM259, AKR1B1, MON1B, CXCL2, MAPK10, DTD2, QSER1, PTPN22, ANXA10, SERINC5, PACS1, RAP1GAP2, TM4SF1, ADRA1A, ITGB8, UTS2B, RHOT1, CRLF3, RAMP3, GTF2H4, TFG, GARNL3, SEPTIN9, SLC2A5, ANGPTL4, RLBP1, PDRG1, MND1, GLO1, KLHDC3, PINX1, P2RY10, LCLAT1, CGRRF1, AGFG1, ZDHHC23, BRCA1, KCTD14, PLEKHG6, ZMIZ2, CD38, GOSR1, ACBD7, IER2, RAPGEF6, ALKBH4, IL5, CA2, BTAF1, MARCHF7, ZC3H11A, ANKRD36, ZC2HC1A, ADAT1, FSD1, SEMA4B, DENND2D, SH3BP5, LSP1, ARRB1, ZNF516, GDPD4, LMO2, TRIM36, FASTK, PLCL2, IFI30, CEP43, TLR1, GBP4, KCNAB3, SACK1C, YWHAZ, CPM, ERCC6L, PTP4A2, EEF1AKMT1, PLA2G7, MOSMO, ZNF518A, TMEM42, SIRPG, USP48, TMEM109, ERH, ZRANB3, GPHRB, CDK2, HSPA4L, RMI1, EIF2AK3, IGSF9B, H4C14, TXNIP, PTGFRN, PTPN1, PMF1, BAZ1A, THEM5, CDC7, ETFB, SEC23IP, VWA5A, GNG8, RACK1, CRYBG1, MED27, VAMP1, DHPS, SLC12A6, SP100, ADAMTSL2, EMC7, PTGDS, SLC17A5, PDLIM4, POLB, GLS, RAPGEF4, HEG1, MRTFB, PAQR8, PLXND1, MCM6, TAP1, CLNK, TMEM119, SUCO, DNAJB9, CRELD1, CNIH1, DCST2, CSRP2, BRIX1, NSMCE2, MRPL18, PIP5K1B, QNG1, CAPZB, FGF9, RAD23A, SRGN, CCDC22, TGFBRAP1, KDELR3, SETD3, IL6ST, IRGM, COL1A2, CBX5, SYCE2, TRIM26, DHCR7, PPME1, DDX24, STK39, H2AX, PAM, ALG2, SH2D2A, CD7, CEBPD, RUNX3, KCNJ15, CARD10, LTBP3, POMT2, NBR1, FAM114A1, PAGR1, IFFO2, COL8A1, PLEKHG2, PTGDR, TYSND1, NDUFS6, PDHA2, IZUMO1R, TRIM33, KLHL42, SEPTIN4, CLDN3, CACNA1I, NDUFC2, TEX47, TRAPPC6B, SLC30A4, CHADL, ARPC1A, ZDHHC2, ANXA5, FRG2C, FCMR, AP3M2, RWDD1, ENTREP3, TIMP2, TTC39C, ECM1, GDA, STAT1, LEF1, NAPG, TF, NR6A1, SPRING1, KYAT3, ROR2, PPIB, IFT46, SLC2A3, SFXN2, NAT14, L1CAM, NOS1, CSNK1E, MX1, ARHGAP29, GNG10, TWNK, LGALS3, CEACAM16, GADD45GIP1, CDHR3, OTULIN, ARHGAP11A, SPATA2, DPP4, FKBP2, NRL, IARS2, ASNS, ZNF280B, NOXO1, CNNM4, CCR3, CRTAP, HOOK1, LYPLAL1, VASN, TPMT, BAG2, ATP6V1C1, CUL2, TRAF3IP2, CRABP2, THEMIS, SLC35B4, TTC12, MAP4K1, RNF145, SRGAP3, NUDCD2, WWC3, P4HTM, CEMIP2, ACAA2, EPB42, IER5, CKS1B, CAPN5, JUND, IFIT1, TMEM263, SSBP2, UBE2J2, IRAK1, KCNN4, DAD1, SPRY1, B3GNT2, TMEM176B, TAF5, TTC7A, SMC3, EEF2K, PHF1, SYTL5, KLRC2, ZNF138, TNFRSF13B, TCP11L2, GIMAP6, ZNF689, DGUOK, SSTR3, BMP2K, SPTAN1
Column: 41467_2021_22975_MOESM7_ESM.xlsx-4_Genesets_used-Unnamed_51
Caption: the core eTreg cell genes, including BATF, CCND2, CCR8, TNFRSF18, and VDR, (Supplementary Data **4**)  Supplementary Data 4

Genes (316): ABHD17A, RWDD3, HAUS3, SMAD7, GUCY2F, HNRNPM, FXYD2, CLGN, TMEM63A, FLVCR1, UBP1, LEF1, CHURC1, SCARF1, ARMCX5, TENT5A, LITAF, PAPSS2, DHCR7, MYO1E, ATXN1, FRMD4B, NSMCE2, RNPEP, EXOSC2, NUP37, HSF1, UTP23, VPS26B, RNF150, NIPAL2, VIPR1, ACVRL1, ISG20, DRG1, MBOAT2, HMGCL, SESN3, MEPCE, PSMD12, UPK2, IFT80, SAXO4, PAFAH1B3, CELF5, MTHFD1L, DLGAP5, ZNF142, F2R, CBLB, GFUS, PLXNA1, ABCB6, GCH1, TMEM150B, CTDSP1, GRHL1, UNC13A, CEP19, KDM6A, CRABP2, BLVRB, RAPGEF5, CDH2, FCGR2B, VASP, ZNF239, KMT2D, E2F8, HTR1B, EVC, PCYT1A, NNT, HIC1, KIN, SOCS2, CCSAP, BNIP1, HECTD1, CCNA1, PHTF2, LRRC8B, HLF, ARHGEF4, GNA11, DGUOK, NONO, SLC25A24, NCF4, CD93, CNR2, KPNA4, RASSF4, SEC61A1, ARMCX1, PRPF6, STEAP4, PCLAF, DECR1, CRADD, PTTG1, ZC3H12A, EMC2, PLS1, ZNF175, SCTR, FBP1, TTC21B, IFNAR1, MAP7, CCL5, KBTBD7, SORT1, H2AC4, LRIF1, AGO2, CENPL, LTA, H1-2, SLC25A4, ACSBG1, EPAS1, ARRDC2, RUBCN, NIF3L1, CD96, OXR1, ATG7, DGAT2, CD72, CD200, THSD4, RTL9, GIGYF1, UTP6, ASF1B, SZRD1, SPATS2L, ARMC2, TMEM245, MARCKS, MAP3K11, TPRKB, KAT8, USP38, GM2A, HNRNPA3, CEP68, CTSO, RIC8A, SMPDL3B, IFITM2, SOCS3, APOL1, TRIM2, AMIGO2, FBXO32, ADH1C, HAGH, CBFA2T2, GSR, PSEN2, PDSS2, GRK3, FAP, SYNDIG1L, XPO4, ITM2A, CD74, POU5F2, EVA1C, SLITRK5, KIF14, PTGER3, MAP3K5, RWDD4, MSRA, RHOB, HLA-E, ARL14EP, PTPRE, NELFE, FURIN, LYPD6B, CBL, MCUR1, FAM78A, TAC3, NDUFS4, CISD3, IFITM3, STK11IP, NDUFB5, COPA, BECN1, METAP1D, RAD50, BATF, MXD1, BTBD19, ETF1, HPCAL4, NAPA, ZNFX1, SEC61B, ZBED5, SPRY2, CASP7, STX12, DCAF15, ATP1B3, TPI1, ACLY, GADD45A, STARD10, AHNAK, ALAD, RRAGB, ZDHHC14, TBATA, SRGN, PHKB, PPIC, PARP14, HID1, MYBPC3, NOD2, DESI2, CBLC, GAD1, CC2D2B, TNFSF10, UBN1, BBOX1, SORCS2, ACSL4, NUDT4, CFAP298, LTA4H, POU6F1, BCL2L15, EI24, FMOD, CYBB, POLR3F, FBXO6, ZMIZ1, TTLL1, TM6SF1, PDSS1, RHOA, EBP, ITGA5, IFIT1B, FYTTD1, ASPHD2, GRK5, OPTN, ST13, PARD6A, NAB1, PSMB2, TNFSF4, ARL6, LMF1, USP27X, ECRG4, S100A11, DDC, CDK14, LGALS3BP, UTS2B, NSMF, NXNL2, CXCR6, MRPS2, PYCR1, SSH1, CNIH1, PDCD6, GTF2F1, C1QBP, KIFAP3, GOLGB1, PGRMC1, ARL8A, APOBEC2, PIM1, TUSC2, CYB5R2, CAMK2D, GGT1, IL17A, PKIG, USP12, PCBP2, DLG3, LETMD1, LIPT2, MRPS5, OLFM1, EIF2AK2, UBL5, TLE3, PHF24, BTN1A1, SPTAN1, ZHX2, SH3BGRL2, PAK2, TRH, RHNO1, NCAPH, MOV10, TACC3, FOXP1
Column: 41467_2021_22975_MOESM7_ESM.xlsx-4_Genesets_used-Unnamed_52
Caption: the core eTreg cell genes, including BATF, CCND2, CCR8, TNFRSF18, and VDR, (Supplementary Data **4**)  Supplementary Data 4

Genes (320): SEPTIN3, RPS5, CREB3L2, CCNL2, KIF23, COL9A2, GPR68, IL15RA, TENT5A, NAA20, MED7, VCP, P4HA1, RAP1GDS1, SLC6A12, ENO2, MZB1, POLR2D, HIPK2, GPR55, TMCC1, SLC20A1, VDAC1, REXO4, SCO2, JOSD1, COPS4, FYN, ARHGEF2, CHST10, IGSF6, NQO1, ZNF229, PHF11, TKTL1, SERPINH1, UTRN, ACTR5, UBE2N, WDR12, WDFY3, HCLS1, HNRNPM, TRIP4, CCR6, FOSL2, KRTAP4-5, PPP2R2B, CSF2RB, BSPRY, LRFN1, SRGN, HID1, SPRING1, SEMA3F, PSMB9, TPX2, CMPK2, EFR3A, TYRO3, ITGAX, ALLC, MAP2K4, RAPGEF4, BUB1, CABLES1, TAFA3, MAN2A1, PLXDC1, PPEF2, TMUB1, PELI2, DAND5, IFIT1, PPEF1, FUBP1, HSPA4, VIPR2, MRPS31, LANCL3, TAX1BP3, PPFIA2, GTF2A1L, ZDHHC7, TRIM16, BCL2L14, SELENOF, MYDGF, FXYD7, TLE4, MARCO, UTP11, DNAJC27, TMEM263, CD9, PCM1, MTMR3, MFNG, PNRC1, SETDB2, FOXJ2, C5orf34, NOL12, DHFR, ANXA4, GBP4, TMT1A, PSME4, AKR1A1, H2BC3, RIPOR3, PIM1, STX2, CCPG1, DDX3Y, USP7, ECI2, ATP6V1C2, SEMA4F, RABEP1, NME7, CPTP, TAF4, MRPS5, ATF6B, PELI1, ATOSA, THNSL2, TATDN3, HRH4, F13A1, MMUT, CD44, SERPINC1, HDDC2, ARHGAP29, CAND1, FUZ, TDRP, ATG12, CABLES2, PLA2G12B, REEP3, AMDHD2, RBM43, PTPN13, GRIN3A, CCDC110, MRAS, SUSD1, SLC36A1, TMEM223, ZCCHC18, PRKCA, BZW2, TFR2, H2BC12, ZNF462, CCR5, ATP8A1, CDV3, PASD1, SLC39A6, PIGV, CISD3, ITGB1, STMN1, RAD54L, TRMT5, MAP7, TUBA4A, EHD4, CATSPERB, FAM78B, EAF2, GBP2, APOM, SEC24A, MMP17, CNTFR, RUMY1, NID2, SEC11C, RPS9, PSMG2, KLF9, IFITM2, DMAC2, LPP, SMAD5, PLEKHO1, YWHAZ, PAQR4, GAS6, OIT3, C2CD2, SLC71A1, MMP12, EIPR1, BFAR, LGALS1, CCDC184, GNG13, TSHZ1, GMIP, CHI3L1, PRF1, CENPU, MORC3, XRCC4, PSMB8, BLTP3B, ZMAT5, HERPUD1, GABPB1, HK2, APBA2, SIRT7, TMEM160, RFLNB, PEBP1, IRX5, TFDP1, PLCB4, GPLD1, PYY, PLAGL1, EGR3, ARL13A, SDC2, MSS51, FGB, PCDH1, ATF4, RASSF2, PKP1, TSC22D1, SNRPA1, MREG, SAA1, SMC2, MAN1C1, FAM177A1, ZNF250, HOMER1, FAM110A, FZD6, PTPN14, DUSP19, GRB14, YTHDF1, CLUH, FKBP2, MFSD12, CPN2, FAM13A, ECM1, MRPL18, JCAD, COX6C, TNFAIP3, TMEM41A, LAMP1, SAMHD1, IL20, CDC45, CDKL4, NOXRED1, GOLM2, TIMP2, FAAP100, CAMKK2, TRAPPC2L, AMZ2, SLC25A28, TULP2, ARPIN, ABCA1, SMAD1, RNF19A, FKBP5, CFAP36, MMRN2, ATM, ACCS, BRWD1, TP63, TRAF1, SLC14A1, GALNT11, NHERF4, SPEF1, ZNF841, LMO4, EVI2A, TTC33, FARSA, C9, NOP53, ECEL1, RACGAP1, IFIH1, UTP23, CXCL2, TTLL11, ANKRD44, KCNK5, PHETA2, PITPNM2, UBE2A, PPP1R3B, ANXA6, HLA-A, ARHGAP21, CD164, E2F3, MSL2, SGK1, C10orf53, GPR83
Column: 41467_2021_22975_MOESM7_ESM.xlsx-4_Genesets_used-Unnamed_53
Caption: the core eTreg cell genes, including BATF, CCND2, CCR8, TNFRSF18, and VDR, (Supplementary Data **4**)  Supplementary Data 4

Genes (322): ITGB8, SETD1A, FAM114A2, IL2RA, BAZ2B, ERMAP, CTDSPL2, IMP3, SNX9, SERPINA12, F2RL2, CRIP1, ERP29, RAMP1, CD109, HEXB, CARD19, CUZD1, KIAA0319, NUDT2, ELF5, BCL2L2, LSM1, PTPN12, IFITM1, CHEK2, TGFBR3, COG8, KRT76, NSMF, ARIH2, DUSP4, RBM10, FGF4, C1orf21, LAD1, ARRDC4, RIMKLA, HEXIM1, LSM11, FMNL2, MARF1, ACSM3, UBE2L6, NEK7, ZNF598, UGGT1, ARPIN, METTL13, CD200R1, TBC1D4, RGL1, USP9X, ANKRD6, NEK6, SLC66A2, SURF4, GATA1, NDUFAF1, UBLCP1, ESPL1, GGT5, GBP5, ZNF239, SESN1, PTTG1, TIRAP, CDC25C, ING4, BUD13, EFR3A, CCDC171, C5orf15, CDC20, IL22RA2, ZBED5, CUL3, RPL23A, CBY2, TMEM272, NSG2, FYB1, HIKESHI, PPM1J, LTF, ACSL1, GPR174, ENC1, TULP2, MAPKAPK3, PARD6G, HFE, ESYT2, FOXG1, TXNRD1, SNX10, SLC6A13, CCPG1, BTLA, SGMS1, OIP5, H4C3, FLNB, LILRA5, HSPA12B, PLEKHA6, SLC39A3, RAB11FIP5, CKAP2L, AHNAK, TOE1, ID2, STX8, RGS1, RAB39A, SLC25A27, ACTB, CKMT2, CTSC, NOL7, AURKB, DOCK11, ANXA7, OSTC, FFAR2, HM13, MRPS28, CNOT3, ERN1, CLN5, CACHD1, IL1RN, EFCAB6, IL36R, CAND2, POLA1, TBC1D2B, ADORA3, GPR83, CD320, LRRK1, NAPSA, RABGGTA, ATP13A3, DAPL1, HS2ST1, RBMXL1, DBP, VPS54, F13B, ZGRF1, GNL3L, ADAMTS6, ARX, BCL3, LAMP3, CTSV, LHFPL5, EEIG1, NFKBIB, TMEM176B, LAG3, PRR29, KLHL12, SEC14L1, TATDN3, GDPD1, SLC16A9, ERGIC1, TMEM263, MYD88, HNRNPH1, PHETA1, DPH5, BCL2L13, GIGYF1, BRF2, MGP, C1QL3, ANKRD36, RABGAP1L, OLIG2, ZNF157, RPA3, LPP, TUBB4B, USP11, CSF1, NRAS, MTDH, CENPN, INPP5E, TMEM171, TRAPPC6B, DYM, IL17A, HELLS, TANK, KCNH2, TNFRSF1B, PSD3, NFKBIE, ZFC3H1, PLEKHH1, ARL6IP4, LGALS1, VMO1, CORO1B, H2AC4, IFNGR1, STS, CDHR2, HDAC1, DESI1, AICDA, BLTP1, RHOQ, GOLGA8A, RPTN, MSMO1, PDE7A, DHX58, NAXE, BCLAF1, CASKIN1, SSH2, SLC37A4, LCLAT1, CCDC102A, NDUFB10, NR3C2, TXNIP, CNDP1, EGR2, CENPH, FAM53C, TET1, UTP14A, SVIP, H2BC11, MPRIP, HIP1R, IMMP2L, ZHX1, CD38, GIMAP8, ZIC4, RASL11B, SNRPA1, HSPB1, NUF2, PROX2, MFHAS1, SLC7A2, ATP5PO, HSPA2, METRNL, CRAT, DIO1, PDE4D, L3MBTL3, GEM, NIFK, BCL6, MRPS12, PPM1L, SEC11A, C12orf60, TLE3, PM20D1, GORASP2, NANS, UNC119B, TM7SF2, IRGM, SH2D2A, AXIN2, EIF2AK3, TP53INP2, SNF8, PIK3R3, NME1, TRPV2, PHETA2, SAP30, GBP3, SEMA4C, SRGAP3, SMIM3, TFAP2C, ITGAE, TRNAU1AP, FAM120A, MYO1F, MTR, GFUS, CDKN2A, IFIT3, ALDOC, IFI35, ATIC, COX6A2, LNPEP, NHLRC4, DPY19L4, SH3GL3, CSE1L, EIF3E, NPFFR1, PES1, ARHGEF12, ZBTB10, PSMB6, GIMAP6, CNBD2, ARL5A, PBX3, MIXL1, COL17A1, TSPO, TRPM6, SCAF11
Column: 41467_2021_22975_MOESM7_ESM.xlsx-4_Genesets_used-Unnamed_54
Caption: the core eTreg cell genes, including BATF, CCND2, CCR8, TNFRSF18, and VDR, (Supplementary Data **4**)  Supplementary Data 4

Genes (324): CCL20, YKT6, IFI35, BDNF, KLF2, IGFBP4, CDC14A, RAP1GAP2, ZNF101, DAPL1, PSD2, NXPE3, COL6A2, SMPDL3B, PHF11, CREG1, SSBP3, TPMT, TFRC, PJA1, SBF2, CREB5, GNPNAT1, RRP15, PDHX, ALDOC, ATRX, TRIP6, BTBD19, SYN2, SLC9A9, LATS2, CHST1, NUP58, MIB2, RCN2, ESCO2, LIMK1, ITGA2, HLA-B, ARHGEF17, CHPF2, SLC12A7, PLK2, EFNA5, RNF123, PRDM1, GNAT1, ICAM1, DCN, LGMN, ASCC1, COX10, TNFAIP3, PAGR1, YWHAQ, LEAP2, CMKLR1, RPL10A, MEX3C, SPACA1, XRCC1, FGD1, RAD51AP1, SMYD1, CCR2, SUB1, ATL3, HVCN1, RIPK2, CNTN1, HMGB3, MEST, PRR13, IL2RG, RPL3, DBNDD2, IMPACT, PLA2G4F, ATAD5, ECHS1, UBA5, KLF9, MAN2B1, LDB2, CEACAM4, PLAUR, IL10, MBOAT7, BET1, PMF1, SH3BGRL, SLC16A7, NDE1, ABCG5, SUN2, PKP2, PTBP1, NKX2-1, S100A10, PNPT1, TCEAL4, ACSS3, CDR2, AGPAT4, PARP16, GRIA3, SMG1, FBXO27, POLR2L, ERLEC1, TTL, MED7, ZNF14, HARS1, NIPSNAP1, FKBPL, RAPGEF6, ZBTB16, HIGD2A, IFIT2, IRF7, PEPD, IKZF1, POLE2, ILF2, IFI30, RBM22, ZNF189, DSE, PIWIL4, TTLL12, SLC25A44, CDC42, RGS6, AP2A2, NYNRIN, LMO4, UBAC1, STAT1, CD79B, GABBR1, ZNF280B, MFSD12, SHQ1, BIRC3, MIPOL1, IL36R, RAP2A, NFE2L3, ULK2, MTHFD2, FCHSD2, HSD17B2, NCS1, PGGT1B, ABCB9, BZW1, EREG, SRSF11, GPS2, FIRRM, CUX1, PSMD14, LIMCH1, JMJD1C, TPST1, USP18, EVI2B, SPMIP4, TCF3, DAAM1, NDFIP2, PTPN6, TBC1D5, XPOT, TRIM16, WDR43, TMEM25, SLX4, MAN1B1, PHTF2, NKG7, CCDC184, SQOR, C4orf36, SYCE1, MAP3K8, WHRN, EIPR1, MATK, SOCS2, SPC24, TARS2, CD74, XPO7, KCNA2, ARID1B, CCDC120, NRP1, KIT, PTPMT1, BMPR1B, TBL2, NCKAP1L, LGALSL, FYN, FAM3D, SLC25A51, PFKM, ISG15, DNAH17, ITM2A, RGS10, PPFIA3, FAAH, ZDHHC13, EZH2, IRF1, HSP90AA1, TBX15, TLR1, TTC27, P2RX7, SSH1, SCML4, MZT2B, TMC5, RHNO1, CXCR5, PLEKHA2, NDUFA13, PTGFRN, N4BP1, MAPKAPK5, PRXL2C, EEIG1, PXN, SYNE1, USP7, RABGAP1L, SMR3A, EIF4E, CST7, FUBP3, GADD45B, RWDD3, TRIM59, SNX9, NR2F1, IFI44, PDLIM1, TAC1, PIF1, PXMP2, R3HDM2, NCOA3, LMAN1, SFXN1, EPC1, GNG5, VSTM4, RCCD1, DMD, REX1BD, SRSF7, NOS2, DEFB106B, AURKA, RNF24, TP53I13, PLD3, PDGFB, RIOK3, GDE1, EIF1, BUB1B, FAR1, HIF1A, GLCCI1, APPBP2, PILRA, RTEL1, SEPTIN8, FAM217B, ANKFY1, MIF4GD, RGL2, SDCCAG8, UBE2V2, PSAT1, NCK2, BIRC5, TAPBPL, AFTPH, NCAPG, MALT1, TYROBP, DDX60, CCDC47, SGTA, IQCF5, DYTN, RTP4, LY9, OGDHL, KDM5B, PPFIBP1, ST6GALNAC4, OAS2, TASOR, SCARF1, DMPK, CLDN12, FZD6, H3C8, TMEM245, MYBL1, OTUD5, CRABP2, DTD2, POU5F2, NADK2, GPR83
Column: 41467_2021_22975_MOESM7_ESM.xlsx-4_Genesets_used-Unnamed_55
Caption: the core eTreg cell genes, including BATF, CCND2, CCR8, TNFRSF18, and VDR, (Supplementary Data **4**)  Supplementary Data 4

Genes (324): ADPRH, STAT1, ELL, FABP2, MCCC2, GAS7, GAL3ST4, FOXN3, NKTR, USP43, ADAT1, BRD2, GAS2, ACTN2, PLXND1, PSEN2, IGSF3, SMYD2, PSMD14, ARMCX2, OAS2, TP53INP2, CD83, PLIN3, TEDC1, EXOSC9, RASGRP2, CCL3, ISG20, KMT5B, AMZ1, BTG2, SP110, ADAM12, CENPE, TRAPPC11, F5, ARPIN, MARVELD2, BEND4, FRG1, CDC7, PROCR, DPPA2, SLC12A1, PAN3, GPALPP1, VPS72, GCNT4, EIF2S1, CREM, GSTP1, EVI5L, ARSL, GSDME, OGFOD3, SETBP1, H3C11, DISP2, USP18, IFNA6, ATP5MK, DIS3L2, MMD, PPARD, DHCR7, MADCAM1, CASP1, FOXC2, MLEC, ADORA2A, ZNF292, CDC45, DOCK11, DAG1, CHST15, ZBTB25, TNFAIP3, OSBPL3, ENTPD1, SMS, ENTPD5, COX5B, C16orf82, NFKBIZ, SLC9B2, MRGPRX1, STRAP, RNASEH2B, CGGBP1, CACNB1, APPL2, MBD4, XIRP1, PHF5A, ADD1, ATF6B, PWP2, GLOD4, MLH1, GPM6B, PELI1, ILK, BICRA, SLC22A4, MFGE8, SCAI, JDP2, PPID, STAT4, APP, CACNA1C, ATP1B1, RELA, GPR155, SKA1, CENPU, USP7, F2RL3, ATP6V1G2, GUCY1A1, USE1, IFT80, CLIC1, CAD, FARP1, PYCR1, NEDD9, ISG15, PGLYRP1, DYDC1, RHBDF1, CNGA1, NEIL3, ADGRE1, PPIL2, CD1A, ZBTB32, SYNJ2, POMP, MYC, UBE2L6, UBL7, MOG, TNS2, BRCA1, ACTC1, KRT1, DUSP4, SESN1, MAF, IL4, GIPC1, TMEM258, DNMT1, JUN, ATP6V0B, NUP43, GPSM1, HDAC10, IL22, ABCG4, UFSP2, TOR1AIP1, RHOB, ANGPTL2, DOP1A, CENPS, BHLHE40, TMA7, ALS2CL, FTL, INSYN2B, GOLGA7B, PAFAH1B3, ASNS, TXNRD1, TRIP12, KANSL1L, SELENON, PIGG, NCK1, CCR4, SEMA6D, CASP2, ANXA2, NAP1L4, CNDP2, TMEM38A, KRTAP21-1, NLGN1, H1-2, WIPF2, SERPINB1, BUB1B, COX7A2L, ZNF107, AQP10, ERCC4, LASP1NB, DDHD1, ANO4, ARL14EP, GRAP2, LEF1, ISLR2, AXL, ITGB8, NEDD4L, ITPRIP, IER3, AURKB, ABTB2, SLC5A3, TTC7A, CEP89, IL7, PHF13, MEGF10, APBA1, ARHGAP15, MIS18BP1, MYCBPAP, HECA, HACD4, CMPK2, SRI, CHD1L, TSNAX, LCK, TBATA, RNF175, CLIC4, FOXN2, CCL2, PIK3IP1, PPA1, SERINC5, ZNF516, IFT81, GNRHR, IL7R, ILKAP, HCST, NR4A2, GNB4, TUBB4B, CENPM, DEGS2, TMEM247, THEMIS2, DENND11, GTF2E2, DYNLT2B, LY75, FABP3, C1QTNF7, SRXN1, FLRT3, DPYSL2, CTNNA1, ALDH7A1, TYMP, PSMC4, KCNJ8, FUBP1, CTSZ, CASK, GOLGA7, STARD10, HCN3, SPATA1, PTGER1, MEF2C, RBM18, C11orf71, TAPBP, ING1, MARCHF7, TTLL3, KNSTRN, TFDP1, BPIFB1, FAM162A, INPP4B, LAMTOR5, DGKK, FYCO1, CSTB, RITA1, PTPRO, SCML4, MRPS11, HNRNPA1, PHLPP2, CRADD, NCAPG2, SLC25A22, BBS10, ATM, CEP57L1, ZDHHC2, ARMH4, BTC, QTRT2, EIF2S3, UBE2H, ENPP2, PABPC4, MYDGF, DUSP3, GNA11, TYRO3, BMP8B, TFE3, UHRF1, F13A1, POLG2, IRAG2, CLVS1, FXYD5, KIF21B, EIF3L, UBE3A
Column: 41467_2021_22975_MOESM7_ESM.xlsx-4_Genesets_used-Unnamed_56
Caption: the core eTreg cell genes, including BATF, CCND2, CCR8, TNFRSF18, and VDR, (Supplementary Data **4**)  Supplementary Data 4

Paper: PMC8113485 (part 5 of 23)
